Paper: PMC6181148
Source: Rummagene, which extracts columns of genes from supplementary tables. Genes are given as human symbols even where the study used another organism, and not in the table's order.

Column: v1.xml-Table_4-Variables
Genes (13): CREG1, SRCAP, FBP2, UBE2O, TTYH2, IFIT5, UNC45A, DDX60, ABCC2, INTS1, MAD1L1, ABCC1, SHPK
